Paper: PMC7911854
Gene lists read by software from the paper's tables and supplementary files (Rummagene). Names were converted to human gene symbols, whatever the organism studied; row order is not kept.

Column: cells-10-00226.nxml--Chemokine_axis
Genes (8): ACKR3, CCL19, CCL2, CCR1, CCR2, CCR5, CX3CL1, MIF
